Paper: PMC5043592
Source: Rummagene, which extracts columns of genes from supplementary tables. Genes are given as human symbols even where the study used another organism, and not in the table's order.

Column: 12935_2016_Article_355.nxml--Name
Caption: mRNAs expression levels were validated in LV control and LV BMP2 HCT**1**  List of CYBR green primers used in current studyCASP10HDAC4MAPK9MDM2WNT7AWNT3WNT4SMAD4TERTAFT3HOMEZFADDBCL2BIRC5E2F1E2F2BMP2GAPDH
Genes (17): BCL2 BIRC5 BMP2 CASP10 E2F1 E2F2 FADD GAPDH HDAC4 HOMEZ MAPK9 MDM2 SMAD4 TERT WNT3 WNT4 WNT7A
